Paper: PMC4095681
Source: Rummagene, which extracts columns of genes from supplementary tables. Genes are given as human symbols even where the study used another organism, and not in the table's order.

Column: ar4585.nxml--Gene_locus_b
Caption: SLE patients and controls in the unstratified analysis of our 1,457 SLE patients and 1,7**2**  Comparisons of the risk allele frequencies of 19 systemic lupus erythematosus autosomal loci in patients and controls stratified by sex and between men and women with SLE aGene locusPTPN22FCGR2ATNFSF4STAT4PXKBANK1eMSH5 (HLA)IRF5IRF5eC8orf13-BLKKIAA1542ITGAMTYK2UBE2L3TNFAIP3ATG5HLA-DQA11q25.1
Genes (13): IRF5, MSH5, TNFSF4, UBE2L3, PTPN22, TYK2, STAT4, FCGR2A, ITGAM, PXK, HLA-DQA1, ATG5, TNFAIP3

Column: ar4585.nxml--Unnamed_1
Genes (12): TNFSF4, FCGR2A, TNFAIP3, PTPN22, STAT4, UBE2L3, ITGAM, IRF5, TYK2, PXK, HLA-DQA1, ATG5
